Paper: PMC12609463
Source: Rummagene, which extracts columns of genes from supplementary tables. Genes are given as human symbols even where the study used another organism, and not in the table's order.

Column: cells-14-01670.nxml-Table_2-Gene
Genes (7): PDE2A, PDE11A, PDE6A, PDE10A, PDE5A, PDE9A, PDE1A
